Paper: PMC12226282
Source: Rummagene, which extracts columns of genes from supplementary tables. Genes are given as human symbols even where the study used another organism, and not in the table's order.

Column: fonc-15-1533990.nxml-Table_1-Gene
Genes (50): A2M, ABCA1, AGPAT2, AKR1B1, BEX4, C1orf54, CALU, CCPG1, CD302, CD59, CHCHD10, CLEC11A, CPNE8, DAB2, DPP9, ELOVL1, ENG, ENPP2, FBXO6, GNB4, GPR34, GSN, GUSB, ITM2B, LRP12, LY96, MAF, MCRIP2, MFSD12, MLEC, MRPS25, NPC2, NRP1, NTAN1, OSBPL1A, PLBD2, PLXNC1, PTGES2, PTTG1IP, RNASE1, SLC35F6, SLC68A1, SNX29, SPRED1, ST14, TCN2, TIMP2, TPP1, UBE2E2, VEGFB

Column: fonc-15-1533990.nxml-Table_2-Gene
Genes (19): AKR1B1, BEX4, C1orf54, CALU, CD59, CPNE8, DPP9, ELOVL1, FBXO6, GSN, GUSB, LY96, MRPS25, NPC2, NRP1, NTAN1, PTTG1IP, RNASE1, TPP1

Column: Table1.docx-0-Gene
Genes (142): ABCD1, ACTN3, AFG1L, AK4, ANTKMT, ATP5F1A, ATP5F1B, ATP5F1C, ATP5F1D, ATP5F1E, ATP5ME, ATP5MF, ATP5MG, ATP5PB, ATP5PD, ATP5PF, ATP5PO, ATP7A, ATPSCKMT, BID, C2orf69, CCNB1, CDK1, CHCHD10, CHCHD2, COA6, COQ9, COX4I1, COX4I2, COX5A, COX5B, COX6A1, COX6A2, COX6B1, COX6B2, COX6C, COX7A1, COX7A2, COX7A2L, COX7B, COX7B2, COX7C, COX8A, COX8C, COXFA4, CYC1, CYCS, DGUOK, DLD, DNAJC15, DNAJC30, FXN, GHITM, ISCU, MACROH2A1, MLXIPL, MSH2, MT-ATP6, MT-ATP8, MT-CO1, MT-CO2, MT-CO3, MT-CYB, MT-ND1, MT-ND2, MT-ND3, MT-ND4, MT-ND4L, MT-ND5, MT-ND6, NDUFA1, NDUFA10, NDUFA11, NDUFA12, NDUFA13, NDUFA2, NDUFA3, NDUFA5, NDUFA6, NDUFA7, NDUFA8, NDUFA9, NDUFAB1, NDUFAF1, NDUFB1, NDUFB10, NDUFB11, NDUFB2, NDUFB3, NDUFB4, NDUFB5, NDUFB6, NDUFB7, NDUFB8, NDUFB9, NDUFC1, NDUFC2, NDUFC2-KCTD14, NDUFS1, NDUFS2, NDUFS3, NDUFS4, NDUFS5, NDUFS6, NDUFS7, NDUFS8, NDUFV1, NDUFV2, NDUFV3, NIPSNAP2, NUPR1, PARK7, PINK1, PPIF, RHOA, SDHA, SDHAF2, SDHB, SDHC, SDHD, SHMT2, SLC25A23, SLC25A33, SLC25A51, SNCA, STOML2, TAFAZZIN, TEFM, TMEM135, TNF, UQCC2, UQCC3, UQCR10, UQCR11, UQCRB, UQCRC1, UQCRC2, UQCRFS1, UQCRH, UQCRHL, UQCRQ, VCP
